Source: Rummagene, which extracts columns of genes from supplementary tables. Genes are given as human symbols even where the study used another organism, and not in the table's order.

Genes (5): GREB1 PSEN2 PKIB PDZK1 USP36
Column: 13046_2024_3160_MOESM1_ESM.docx-1-Gene

Paper: PMC11365244
